Paper: PMC12565696
Gene lists read by software from the paper's tables and supplementary files (Rummagene). Names were converted to human gene symbols, whatever the organism studied; row order is not kept.

Column: jfb-16-00392.nxml-Table_A1-Gene
Genes (6): GAPDH TBP SPP1 COL1A1 BGLAP ALPL
